Gene lists read by software from the paper's tables and supplementary files (Rummagene). Names were converted to human gene symbols, whatever the organism studied; row order is not kept.

Genes (420): ABCG5, ABHD17A, ABITRAM, ACIN1, ACTR10, ADGRA2, ADGRF4, ADPGK, AGPAT3, AHRR, AKIRIN1, ALG10B, ANKRD20A1, ANP32B, AQP1, AQP7, ARHGEF4, ARID1A, ARL5B, ASPHD1, ATL3, ATOSB, ATP1B3, ATP2C1, ATP5MF, ATP5MJ, AVEN, AZIN1, B3GNT2, BRCC3, BTBD10, C11orf58, C1GALT1C1, C1QTNF8, CA5B, CARD19, CCDC59, CCDC9B, CCNB1, CD2BP2, CD58, CD68, CDC20, CDC27, CDCA8, CDK16, CDRT15, CENPE, CENPW, CEP41, CFL1, CGB7, CHID1, CHMP1A, CKS1B, CLIP4, CLSPN, CSDE1, CSK, CT47A1, CT47A10, CT47A11, CT47A12, CT47A2, CT47A3, CT47A4, CT47A5, CT47A6, CT47A7, CT47A8, CT47A9, CTBP2, CWF19L2, CYB5R3, CYP1A1, CYP7A1, CYTH3, DAZAP1, DCAF16, DDA1, DDAH1, DDX19A, DENND4A, DERA, DGKG, DHFR2, DHX38, DHX8, DOCK6, DOK4, DPY19L1, DSC2, DSG4, DUS1L, DUSP12, DYNC1I1, DYNC2I2, EAPP, EBNA1BP2, EEF1B2, EEF1E1, EFS, EIF3G, EIF5AL1, ELANE, ELL, EOLA2, EPHA1, ERCC5, ESS2, ETFB, EVA1A, FAABTP, FABP4, FABP5, FAM25C, FAM25G, FAM86B2, FAR1, FBXL12, FDPS, FES, FGF17, FIGNL2, FLVCR1, FOSL2, FOXRED1, FSD2, FSHR, FTSJ1, G3BP1, GABRA5, GALNS, GALNT9, GATAD2A, GCHFR, GCKR, GDF1, GFPT2, GIPR, GMNN, GNB5, GNG10, GNRH2, GOLGA6L10, GPAA1, GPBAR1, GPM6A, GPR137, GPR88, GTF2A1L, GTF2I, H2AC12, H2AC15, H2AC21, H2AC4, H2AC7, H3C6, HAGHL, HAUS3, HAUS7, HBM, HBP1, HELLS, HES5, HMCES, HMGCR, HNRNPD, HROB, ICE2, IGSF23, IL15RA, INO80C, INS-IGF2, IQCF3, IRAK1BP1, ISX, JOSD1, JPH3, JPT2, KAT2A, KCNA6, KCNJ1, KCNK1, KCNQ4, KIF12, KLF2, KLHL14, KLHL22, KRTAP13-3, KRTAP9-9, LCE2D, LGALS16, LGALSL, LGI3, LILRB2, LIPF, LOC102724594, LRIT3, LRRC41, LST1, MAEA, MANF, MBIP, MC2R, MCM10, MCM4, MCOLN2, MCPH1, MED28, MEPCE, MGST2, MICAL1, MPV17L2, MRAP, MRPL9, MSH2, MST1, MSTN, MT1B, MT1E, MUS81, MYBL1, MYH3, MYL6, MYOT, MYT1, NAPRT, NBPF12, NBPF15, NBPF26, NBPF9, NCOA3, NDUFAF5, NDUFB3, NEK2, NELFE, NEUROD1, NIPAL4, NKAP, NKX1-2, NLRP5, NODAL, NPAT, NPIPB6, NPLOC4, NPTN, NR1H2, NTF4, NUDT2, NUMA1, NUP160, NUP214, NUP42, NXF1, NXNL2, NXPH4, OR1G1, OR2T4, OR5M3, OR6C68, OR6P1, OR8B2, OST4, OTULIN, OXA1L, P2RX4, P2RY11, P2RY12, PABPN1, PAGR1, PAPPA2, PARVG, PCDHA1, PCNA, PEMT, PI15, PIGS, PIK3R1, PITPNM1, PKLR, PKNOX1, PLAAT1, PLCXD1, PLPPR2, POLA1, POLE2, POLR2H, POLR3E, POM121C, PPHLN1, PPIAL4H, PPIG, PPP1R12A, PRDM15, PRDX1, PRDX6, PRKAR1A, PRMT9, PRR13, PRR35, PSMA4, PSMB4, PSMC4, PSMD2, PTBP3, PVR, PYY, QRFPR, QRICH1, RAB40A, RAD21, RASGEF1B, RB1CC1, RBIS, RGS6, RHOB, RNF126, RNF216, RNF4, RPA2, RPL13, RPL14, RWDD4, S100A8, SC5D, SCIN, SCRT1, SDCBP, SERHL2, SERPINB8, SF3A1, SF3B2, SH3GLB1, SHARPIN, SKA3, SLC22A13, SLC22A25, SLC23A1, SLC25A4, SLC2A12, SLC36A2, SLC4A2, SLC60A1, SLC71A1, SMIM14, SMU1, SNAPIN, SNRNP200, SORCS3, SOST, SOX7, SPATA31A3, SPATA33, SPG7, SPRR2E, SPTBN4, ST20-MTHFS, ST6GALNAC6, STK36, SUCO, SWI5, TBCK, TBX21, TCERG1, TECRL, TEX55, TG, TIMM23B, TM9SF2, TMCO6, TMED8, TMEM126A, TMEM164, TMEM207, TMEM25, TMEM265, TMEM39B, TMEM50A, TMEM70, TOPORS, TOX4, TPM3, TRIM29, TRIM73, TTC33, TTC5, TTC9C, TUBGCP3, TYW1, U2AF1, UBE2H, UIMC1, VCP, VCX, VPS51, VSIG8, WASHC2A, WDR17, WDR48, WTIP, XAGE3, YEATS2, ZBED8L, ZBTB35, ZMIZ1, ZNF234, ZNF331, ZNF436, ZNF460, ZNF492, ZNF496, ZNF569, ZNF625, ZNF66, ZNF823, ZNF879, ZP3, ZSCAN16, ZSWIM7
Column: 41408_2023_863_MOESM4_ESM.pdf-602-WDR81
Caption: genome-wide CRISPR-Cas9-mediated knockout screens in haploid and diploid KBM7 cells (Fig. 4c, Supplementary Table **3**)  Supplementary Table 3

Genes (404): ACACA, ALG10, AMFR, ANAPC7, ANLN, APEX2, ATF6, ATP6V0D1, ATXN3, AWAT2, BARHL2, BBS12, BCL11A, BOLA3, BPIFC, C14orf93, C1orf115, C21orf91, C2CD4A, C7orf25, CAAP1, CACFD1, CACNG7, CAMK1, CAMK2A, CARMIL1, CASP2, CAVIN3, CBFA2T3, CBL, CBLL1, CCAR2, CCDC170, CCDC28B, CCDC86, CCL4, CCL4L2, CCNL2, CCNT1, CD99, CDC5L, CDH23, CDK11A, CDK2, CDK4, CENPQ, CGB1, CGB2, CGB3, CGB5, CGB8, CHCHD3, CHD2, CHRNB4, CLEC18C, CMTM2, CNOT1, CNTNAP1, COMMD5, COMMD6, COPB1, COPS5, COX18, CPA2, CRABP2, CRHBP, CRYL1, CSAG1, CSMD3, CT45A2, CT45A5, CT45A6, CT45A7, CT45A8, CT45A9, CWC15, CXCL8, CYB5R4, DCAF4, DCDC2B, DCLK3, DCLRE1C, DDIAS, DDX53, DEFB105A, DEFB105B, DEFB107A, DEFB107B, DENND10, DENND3, DGAT1, DLG5, DMBX1, DMPK, DMRTA2, DNAAF5, DNAJA1, DPY19L4, DQX1, DSN1, DXO, DYNLT2B, EEF1AKMT1, EFNB1, EHBP1L1, ELF2, ELFN1, ELOVL7, EOLA1, EPPK1, ERCC6, ERMP1, ERVV-1, ERVV-2, ETV6, FAM117A, FAM156A, FAM156B, FAR2, FCRL6, FGF13, FHAD1, FNDC9, FRG2B, FXR2, G3BP2, GAB2, GAGE13, GALT, GATA1, GBF1, GEN1, GLT8D2, GOLGA2, GOLGA6L4, GOLGA8J, GOLGA8K, GOLGA8T, GSTA2, H2BC11, H2BC13, H2BC18, H2BC5, H2BC6, H2BC9, H3C2, HAUS1, HAUS5, HAVCR1, HEXIM1, HFM1, HLF, HMX2, HSD17B3, HTN1, IER2, IFITM5, IFT81, IL7, INSYN1, KCMF1, KCNA5, KCNMA1, KCNN2, KLK5, KNCN, KRT6A, KRTAP1-1, KRTAP2-3, KRTAP2-4, KRTAP5-9, KRTAP9-2, KXD1, KYNU, L3MBTL3, LAMP3, LBR, LCMT2, LCN8, LEPR, LPAR1, LRIT2, LRRC47, LRRTM4, LY6H, LYPLA1, LYSMD4, MAFA, MAGOHB, MALT1, MARCHF3, MBOAT7, MCHR1, MCMDC2, MECOM, MED1, MED12, MEIS2, METTL2A, MKX, MMP19, MSRB2, MT1H, MTO1, MUC1, MXRA5, MYBPH, NAA38, NABP2, NANOGP8, NDE1, NDUFA8, NDUFAF3, NDUFB5, NDUFS6, NOMO2, NOMO3, NOTCH2, NOTCH2NLA, NOTCH2NLB, NOTCH2NLC, NT5DC2, NTN5, NUP153, NXF2, NXF2B, NXT2, OCEL1, OR10H2, OR10X1, OR11H2, OR2T29, OR8J3, ORC1, ORC2, OSBP, OTUD1, OXCT2, OXSR1, PABPC4, PAG1, PCDHA4, PCDHB12, PDE3A, PFDN4, PIGL, PIGM, PIP4K2A, PLEKHD1, PLXNA4, POGZ, POLR2A, POLR2D, POMK, POTEF, POTEH, POTEJ, PPP1R2, PRAMEF17, PRAMEF25, PRAMEF26, PRAMEF6, PRH2, PRPF18, PRSS1, PSD4, PSMA2, PSMD7, PTP4A3, PTPRC, QTRT2, RAB5A, RANGAP1, RASGRF2, RBAK, RBBP9, RBM22, RBX1, RHBDF1, RIOK2, RNF114, RNF13, RNF145, ROCK1, ROPN1B, RTBDN, RTL8B, SAMD9L, SCTR, SERF1A, SERF1B, SF3A3, SFRP4, SH3GL2, SI, SIGLECL1, SLC12A3, SLC18A2, SLC25A5, SLC25A53, SLC2A13, SLC35B3, SLC52A1, SLC5A9, SLC6A18, SLC6A20, SLCO1C1, SLU7, SMIM18, SNX12, SPANXN5, SPDYE10, SPDYE11, SPDYE12, SPDYE13, SPDYE14, SPDYE15, SPDYE17, SPDYE8, SPDYE9, SPOP, SPRR2A, SPRR2B, SREK1, SRP72, SSC4D, STK32A, STRN, STX5, STXBP3, SYCE3, SYNGAP1, SYNJ2BP-COX16, SYT12, TAC3, TEF, TERF1, TEX29, THAP3, THSD7B, TMEM125, TMEM176A, TMEM18, TNFRSF13C, TNN, TNP1, TRAK1, TRIM49D1, TRIM49D2, TRIM59, TRIM71, TRIM72, TRIM74, TSC1, TTC23L, TTC36, UBC, UBE2E2, UBE2F, UBE2Z, UBQLN1, UCN2, UGGT1, UGT1A3, UNG, UPF3A, URGCP-MRPS24, USP11, USP32, USP54, UTS2, VDAC3, VIRMA, WASHC1, WASHC2C, WASHC3, WDFY2, WDR13, WDR62, WFDC6, XPO6, YTHDC1, ZBTB7A, ZFPM1, ZFYVE27, ZHX1-C8orf76, ZIM3, ZNF165, ZNF208, ZNF257, ZNF35, ZNF431, ZNF486, ZNF519, ZNF596, ZNF609, ZNF668, ZNF676, ZNF697, ZNF74, ZNF814, ZNF90, ZNG1A, ZNG1F
Column: 41408_2023_863_MOESM4_ESM.pdf-603-C12orf4
Caption: genome-wide CRISPR-Cas9-mediated knockout screens in haploid and diploid KBM7 cells (Fig. 4c, Supplementary Table **3**)  Supplementary Table 3

Genes (429): ACP6, ACTG1, ACTRT3, ADAM21, ADAM22, ADAM30, ADSS1, AFP, AKAP8L, ALDH7A1, ALDH8A1, ALPK1, ANKIB1, APOBR, ARF6, ARHGEF3, ARID3A, ARPC5L, ART4, ASCC1, ASNS, ATG3, ATP13A4, ATRAID, ATXN7L3, BAG4, BAZ2B, BCAS1, BCDIN3D, BCO2, BHLHE40, BORCS8-MEF2B, C10orf88, C17orf67, C19orf84, C1S, C1orf122, C1orf87, C7orf33, C8orf76, C9orf57, CABP4, CACTIN, CAPRIN2, CATSPERE, CCDC178, CCDC188, CCDC73, CCDC9, CCT3, CD24, CD8A, CDK1, CDKN2C, CDKN2D, CENPF, CEP89, CHD1L, CHD7, CHKA, CHRNA9, CHRNB1, CLCN5, CLEC18B, COG1, COL17A1, COMMD1, CORT, CPAP, CPO, CRACD, CSKMT, CSN1S1, CSN3, CSNK1D, CSTA, CT47B1, CTRB1, CYP2E1, DAZ1, DAZ2, DAZ3, DAZ4, DBX2, DCLRE1A, DCP1B, DEPDC1, DHRS7B, DIAPH1, DIS3L, DKK1, DLGAP2, DMXL2, DNAJC7, DNTTIP1, DOCK9, DTNB, DUSP6, EIF2S3, EIF3J, ELK1, EMP3, EMSY, ERBIN, ERI1, ERVMER34-1, EYA3, FABP9, FADD, FAHD2A, FAM209A, FAM219B, FAM86B1, FAM9B, FBXO3, FBXO5, FBXW5, FER, FGF10, FGF2, FGF22, FGL2, FRAT2, FRMD5, GABARAPL1, GAGE12J, GALNT3, GALNT6, GCC2, GCSAML, GDNF, GDPD3, GGTLC1, GGTLC2, GHDC, GIT1, GLRB, GNG3, GNGT1, GPC5, GRINA, GRPEL2, GSKIP, H3C12, H6PD, HAAO, HAPSTR1, HAVCR2, HCN1, HDAC11, HEXA, HIPK2, HMX3, HNRNPCL1, HNRNPUL2, HOXC4, HYAL1, IER5, IFT20, IFT43, IFT46, IGDCC4, INTS14, IRAG1, IRX6, ISLR, ITGA9, ITPKA, KDM2B, KIF14, KIF23, KIF26A, KLF1, KLRC2, KLRF1, KMT2A, KPNB1, KRTAP10-10, KRTAP2-1, KRTAP2-2, KRTAP5-5, LAMTOR5, LARP4, LAT, LAT2, LCE3A, LCE3D, LDAF1, LGALS3BP, LHX4, LOC105376722, LRRC14B, LRRC3C, LRRC46, LRRC74B, LYAR, LYSMD1, LYVE1, LYZL2, MAD1L1, MAGED4, MAGED4B, MAGEE1, MAP4K2, MAP4K5, MAPK12, MAPK6, MCL1, MCOLN3, METTL4, MLANA, MLH1, MOGAT3, MRGPRX3, MRPL1, MTMR2, MTMR6, MTSS2, MYH14, MYO18B, NBPF19, NBPF20, NCSTN, NDN, NDUFA5, NDUFB10, NEDD1, NIPSNAP1, NPIPB7, NPTXR, NUDT4, NUDT4B, OR10H5, OR10J1, OR2T5, OR52A5, OR6C2, OR7D4, OTUD6A, P2RX3, PADI2, PAK2, PCDH9, PDCD2L, PDE4B, PDGFRA, PEBP1, PEG3, PGAM2, PGK2, PHF13, PHF3, PHF8, PIK3C2A, PIK3CD, PKD1L1, PLEKHG6, PLEKHM2, PLPPR1, PLXND1, PMP2, POM121, POTEE, PPARGC1A, PPIB, PPP1R14A, PPP4R4, PRAMEF5, PREX2, PRMT2IP, PROM2, PRRG3, PRSS56, PSAP, PTGES, PTK2B, PTP4A1, PTPRB, PTPRS, PTPRT, PTRH1, PTX4, RAB18, RAD23B, RASGRP1, RBBP8, RBM41, RDH5, REEP4, REPIN1, RFC1, RFNG, RGCC, RGPD4, RGS9BP, RHBDD2, RHOF, RIDA, RIOX1, RNF123, RNF138, RNF148, RNF166, RNF214, RNH1, RPP25L, RYR1, S1PR1, S1PR4, SAA4, SAC3D1, SBSN, SEC62, SELENOT, SERPINB2, SESN1, SFI1, SH3GL1, SIRAL1, SKIL, SLC25A1, SLC25A52, SLC27A1, SLC44A2, SLC4A9, SLC5A1, SLC6A2, SLC9A9, SMARCA2, SMR3B, SNRNP48, SORBS1, SOX18, SPATS1, SPIN3, SPNS1, SPPL2B, SPRR2D, SPSB2, SRRM1, SST, SSTR1, SSX1, SSX2, SSX2B, ST14, STAU1, STON1-GTF2A1L, STRBP, SULT1A3, SULT1A4, SUPT7L, SURF4, SYNE1, SYNGR2, SYPL2, SYT4, SYT5, TAGLN3, TBC1D22B, TBC1D2B, TCAF2, TCEAL4, TCL1B, TFG, TGIF2-RAB5IF, TM4SF18, TM9SF3, TMCO1, TMEM131, TMEM205, TMEM263, TMEM44, TMEM54, TMEM65, TNS2, TOPAZ1, TPR, TRAPPC6A, TREH, TRIB1, TRIM43B, TRIM48, TRPC4, TSNAX, TSPAN12, TSPY1, TSPY2, TSPYL4, TUBB6, TUBG1, UGT3A1, ULK2, USF1, UTP14C, VAMP8, VASP, VIT, VRK3, VSIG10L, WASF1, WASF2, WDR37, WIPI2, WIZ, WWTR1, XKR4, XYLT1, YWHAG, ZBTB2, ZC3H11B, ZG16B, ZMYND19, ZNF100, ZNF124, ZNF19, ZNF229, ZNF251, ZNF253, ZNF283, ZNF425, ZNF442, ZNF512B, ZNF662, ZNF717, ZNF837, ZNG1E, ZNRF4, ZSWIM3
Column: 41408_2023_863_MOESM4_ESM.pdf-605-WDFY3
Caption: genome-wide CRISPR-Cas9-mediated knockout screens in haploid and diploid KBM7 cells (Fig. 4c, Supplementary Table **3**)  Supplementary Table 3

Genes (440): ABHD8, ACADL, ACTN3, ADAM15, ADIG, ADRA2C, AFAP1L2, AGFG1, AGTR1, ALG9, AMY1A, AMY1B, AMY1C, ANKH, ANO10, APOL3, ARHGAP23, ARID2, ARL1, ARMC5, ARMCX1, ARV1, ATE1, ATG12, ATG2A, ATOH8, ATP1B4, ATP5IF1, B4GALT6, BACC1, BEST2, BEX1, BIVM-ERCC5, BLID, BMERB1, BMPR1B, BRK1, BTBD18, BTLA, C1QTNF6, C1orf146, C20orf96, C21orf58, C2CD4B, C3, C8orf48, CABP7, CALHM3, CALHM6, CAPG, CAPRIN1, CASKIN1, CATSPERT, CCDC125, CCDC141, CCDC42, CCN2, CD14, CD163L1, CD44, CD8B, CDC26, CDH16, CDH19, CDK10, CDT1, CELF1, CELF5, CEP126, CEP250, CFAP61, CHSY1, CIMIP2B, CIMIP4, CIPC, CLASP1, CLDN18, CLEC4A, CLMP, CNBD1, CNGA2, CNGA3, CNIH1, CNN2, COA1, COL27A1, COL5A2, CSHL1, CSNK2A3, CSRNP3, CST6, CT45A10, CTAGE15, CTAGE6, CUZD1, CXCL1, CYP4Z1, DCBLD1, DENND6B, DHTKD1, DIP2A, DLK1, DMBT1, DMP1, DND1, DNMT3L, DPH7, DPRX, DRC4, DUSP1, DVL1, E2F3, EBF1, EDA, EDAR, EDEM1, EDIL3, EFNA3, EGFLAM, EIF4H, ELAC1, ETS1, EXO1, EXTL3, F7, FAM151A, FAM177B, FAM216A, FAM240A, FBN1, FCGR3B, FDCSP, FERMT2, FGF12, FGL1, FMO4, FOS, FRAS1, FRG1, FRMD4A, FRZB, FSBP, FUCA1, FUT7, GAGE1, GAGE12C, GAGE12D, GAGE12E, GAGE12H, GALNT15, GARRE1, GATA3, GDF2, GHR, GLCCI1, GNAT2, GPR37L1, GPSM3, GREM1, GRM5, GSTP1, H2AC16, H2AC8, H4C1, HAPLN2, HAPLN3, HDAC2, HDGFL2, HES7, HGD, HGSNAT, HLX, HNRNPCL2, HOPX, HR, HSPA2, HTN3, IFI27L1, IFT27, IGF1R, IGF2BP1, IGSF11, IL12RB1, IL4R, INHBA, INSL4, ITGA8, ITM2C, ITPA, KCNK4, KCNT1, KDM4C, KIAA1614, KIF22, KIN, KLHL15, KLHL20, KLK3, KNL1, KRT38, KRT4, KRTAP1-3, KRTAP15-1, KRTAP8-1, LIN7C, LINGO3, LPAR3, LRFN1, LRRC3, LRRFIP1, LSP1, MAGEA9, MAGEA9B, MAP3K6, MAP3K9, MAPK4, MCCD1, MCM8, MED30, MED9, MEGF10, MEX3B, MGAM, MIA2, MKRN3, MLLT11, MLXIP, MMEL1, MMP16, MND1, MS4A1, MSI1, MSN, MTCH1, MTTP, MUSTN1, MYEF2, MYO16, NAA40, NANOS3, NASP, NAT14, NCOR2, NEK7, NEMP1, NFX1, NKD2, NKX2-5, NRSN2, NTRK3, NWD1, OR10S1, OR14A16, OR14C36, OR1S2, OR2AG1, OR4K1, OR51A2, OR6V1, OR9G1, PAIP2, PAIP2B, PARP3, PC, PCDHB8, PCP2, PDCD10, PDCD6IP, PEX11A, PGAP6, PHF14, PHGR1, PI16, PI4K2B, PKD2, PLCG2, PODN, POGLUT3, POMZP3, POTEI, POU2F3, PPFIA3, PPFIBP1, PPIP5K2, PPP1R1C, PPY, PRAMEF18, PRAMEF7, PRAMEF8, PRKAA1, PRMT2, PRR20A, PRR20B, PRR20C, PRR20D, PRR20E, PRR5-ARHGAP8, PRR9, PRRT2, PRSS23, PSMD10, PSME3IP1, PTGER1, PTPN20, PTPRM, PTTG1IP, PUM1, PUM3, PUS10, PYCARD, PYURF, RAB19, RAB2A, RADIL, RALB, RAPGEF6, RARRES1, RASGRP4, RBM8A, RBMY1A1, RBMY1B, RBMY1D, RBMY1E, RBMY1F, RBMY1J, RECQL, RGMB, RGS18, RHOT2, RRM2B, RSPH4A, RUNX2, SAMD12, SAT2, SCAMP4, SCNN1D, SDCCAG8, SEC31B, SENP7, SERINC2, SFXN1, SHANK2, SLAIN1, SLC22A12, SLC2A4RG, SLC30A5, SLC35A3, SLC35F6, SLC9A2, SLCO5A1, SLF1, SLITRK5, SMAD6, SNAP29, SOFU1, SPAG16, SPANXA1, SPANXA2, SPATA31A5, SPATA31G1, SPMIP6, SPMIP8, SPON1, SPTBN5, ST8SIA4, STK17B, SUPT3H, SYN2, SYNPO2L, SYNRG, TCEAL8, TCP1, TET3, TGFBR3L, TGIF2, THBS2, TIGD4, TM2D1, TMCC1, TMCC3, TMED7-TICAM2, TMEM171, TMEM174, TMEM203, TMEM229A, TMEM236, TMEM243, TMEM267, TMEM38B, TMOD3, TOP6BL, TRIM24, TRIM35, TRIM45, TRMT10A, TSPAN33, TSPY10, TSPY3, TSPY4, TSPY8, TSPY9, TSPYL2, TSPYL6, TTLL7, TTPA, TUBB2B, TUBG2, TVP23C-CDRT4, UBE2G1, UBL7, UBQLNL, UNC13A, UNC13C, USPL1, VCY, VCY1B, VPS37C, WDR91, WEE2, WHR1, XIAP, ZBED3, ZBTB45, ZDHHC4, ZFP30, ZFTRAF1, ZIC4, ZMYND11, ZNF287, ZNF32, ZNF324B, ZNF333, ZNF34, ZNF536, ZNF638, ZNF677, ZNF708, ZNF764, ZNF770, ZSCAN31
Column: 41408_2023_863_MOESM4_ESM.pdf-606-CLEC16A
Caption: genome-wide CRISPR-Cas9-mediated knockout screens in haploid and diploid KBM7 cells (Fig. 4c, Supplementary Table **3**)  Supplementary Table 3

Genes (444): AADACL3, ABCA13, ABRAXAS1, ACADVL, ACE, ACKR3, ACY3, ADAM19, ADAM2, ADAM28, ADCK1, ADRB1, AEN, AGO1, AKAP3, AKT1, ALG1L2, ANKRD13D, ANKRD33, ANO9, ANP32D, AP1AR, AP2A1, APOBEC3A, ARFGEF1, ARHGAP5, ARHGEF17, ARL4D, ARMCX5, ARPC1A, ART3, ASIC5, ATAD3A, ATG7, AURKC, B4GALNT4, BARHL1, BARX2, BCAP29, BCL2L10, BCL9, BEX2, BEX3, BORCS5, BRAT1, BRD7, BRPF3, BSG, BTBD7, C16orf54, C18orf54, C1QL2, C20orf202, C2orf76, C3orf52, C5orf24, C6orf120, CA12, CACNA1D, CADM3, CAPNS2, CARD10, CARMIL2, CASP1, CAV3, CBY2, CC2D2B, CCDC146, CCDC181, CCNB2, CCNE2, CCNG1, CD37, CD93, CDC42EP5, CDKN1A, CFAP68, CHAC1, CHRAC1, CHST11, CIB4, CLCA2, CLCA4, CLEC19A, CLEC4F, CNIH2, CNPY4, CPN2, CRAT, CREG2, CRYAB, CSAG2, CSAG3, CTAGE4, CTAGE8, CTNND2, CTXN1, CXCR1, CXorf58, CXorf66, CYLD, CYP11A1, DBT, DCSTAMP, DENND2D, DES, DIAPH2, DIS3L2, DLX6, DNAAF4, DNAI4, DNAJC5B, DNHD1, DNPEP, DUSP19, EEF2KMT, EFHD2, EGF, EIF3F, EIF4A3, ELF3, ELOA, ENO3, ERC1, EYA4, FAAP20, FADS6, FAM110C, FAM219A, FAM3C, FAM3D, FAM9C, FBRS, FBXL7, FBXO32, FERMT3, FEZF1, FGFBP3, FGG, FKBP15, FLCN, FLT1, FNBP1L, FSIP1, FTCD, G6PC1, GABRB3, GAGE12B, GAGE12F, GAGE12G, GCA, GCN1, GCNA, GLIPR1L2, GLOD5, GOLGA6L22, GPM6B, GPR35, GPRIN1, GRK7, GTF2IRD2, GTF2IRD2B, GTPBP3, HACD1, HEATR4, HECW2, HERC4, HGH1, HINT2, HLA-DQB2, HMGCL, HNRNPAB, HOXA10, HOXC5, HPS4, HRC, HSD11B1L, HSF4, IBTK, ICAM3, ICOSLG, IDI2, IFI30, IGF2R, IL5, IL9R, IMMP1L, INSM2, INSYN2A, INTU, ITSN1, IVL, KDM5A, KHSRP, KLHL34, KRIT1, KRT26, KRT34, KRTAP10-9, KRTAP19-6, KRTAP21-2, KRTAP21-3, KRTAP9-1, KY, LAP3, LHFPL3, LIMCH1, LIN7B, LMNB2, LMO7, LOC100533997, LOC102723996, MAB21L3, MADCAM1, MAGEE2, MAN2A1, MAP2, MAP2K1, MAP4, MAP4K4, MAPK3, MARCHF2, MARVELD2, MATK, MATN1, MBD3L3, MDFI, METTL13, METTL15, MFRP, MFSD11, MIEF1, MLF2, MLLT1, MORN5, MPP1, MSGN1, MSH3, MSS51, MTDH, MTFR2, MTRFR, MYG1, MYO18A, NANP, NBPF8, NDRG4, NETO2, NEURL1B, NFKBIB, NFYA, NKX6-3, NLGN4X, NME1-NME2, NUP107, NUP205, NUP58, NXN, OAS1, ODAD4, OGDHL, OR10C1, OR2A2, OR2A5, OR2L8, OR4C6, OR56A5, OR7D2, OR8I2, OR8K1, OSGEPL1, OSM, OTUD7B, OVCH1, P2RX1, PACRGL, PACS2, PAFAH1B3, PALM2AKAP2, PARP1, PCDH10, PCDH19, PCDHGA1, PCDHGA7, PCGF6, PCNP, PCSK2, PDCL2, PDIA5, PDP2, PDZD9, PFKP, PGC, PHF19, PHF20L1, PIGG, PKP3, PLGLB1, PLGLB2, PLK5, PLPPR3, PMFBP1, PPM1B, PPM1G, PPP1R13B, PPP1R18, PPP3R2, PRAMEF1, PRH1, PROX1, PRPF40B, PRSS54, PRTFDC1, PSG3, PSG4, PSMB10, PTCH1, PTGES3L-AARSD1, PTGS1, PUF60, PVRIG, QPCT, RAP2C, RBAK-RBAKDN, RETNLB, REXO5, RFLNA, RGL1, RHO, RICTOR, RNF167, RORC, RPL35, RPS26, RPS6KA2, RPS6KA5, RSAD2, RSPH10B2, RTN1, RTN2, SAAL1, SAG, SAMD15, SAMHD1, SCGB1C1, SCGB1C2, SCGB2B2, SEL1L2, SELENOS, SEMA4C, SEMA4F, SERAC1, SERF2, SETD9, SIK3, SLC12A1, SLC29A3, SLC34A3, SLC4A5, SLC6A8, SLC9A3, SMAD4, SNX17, SNX9, SOSTDC1, SPACA3, SPATA6L, SPIRE2, SPRR1B, SRR, SSUH2, STC1, STMN1, SUCLA2, SULT6B1, TAAR1, TAGAP, TASP1, TBPL1, TENM2, TENT4A, THY1, TIGD5, TK1, TLE4, TLR7, TLX2, TM2D3, TMEM109, TMEM170B, TMEM232, TMEM234, TMEM45A, TOP2B, TP53TG5, TRIM25, TRIM49B, TRIM69, TRPV1, TTC16, TUBB8, TVP23B, UCHL3, UNC5C, URGCP, WDR73, WDR87, WDSUB1, WSCD1, WWC3, XAGE1A, XAGE1B, XKR3, XKRX, YIPF1, ZBTB43, ZCCHC10, ZCCHC13, ZDHHC17, ZDHHC2, ZFHX4, ZFP69, ZFYVE16, ZHX3, ZNF141, ZNF146, ZNF304, ZNF311, ZNF41, ZNF414, ZNF446, ZNF530, ZNF567, ZNF646, ZNF664-RFLNA, ZNF679, ZNF703, ZNF704, ZNF705D, ZNF740, ZNF777, ZNRF1, ZNRF3, ZSCAN9
Column: 41408_2023_863_MOESM4_ESM.pdf-607-FZD9
Caption: genome-wide CRISPR-Cas9-mediated knockout screens in haploid and diploid KBM7 cells (Fig. 4c, Supplementary Table **3**)  Supplementary Table 3

Genes (446): AAR2, ABCD3, ABHD13, ACADSB, ACMSD, ACOT12, ACOT7, ADAMTSL3, ADGB, ADGRE5, ADGRG1, ADGRL2, AGXT2, AKAP9, AKT2, ALDH3A2, AMY2A, ANGPTL5, ANKMY2, ANKRD53, ANO7, ANXA1, ANXA10, AP3M2, ARL4A, ARL6IP1, ARNT2, ARRB2, ASTN2, ATG13, AURKA, B9D1, BAG2, BANF2, BCL2L11, BDH1, BIN1, BRWD3, BTF3L4, C16orf78, C1RL, C1orf105, C20orf144, C6, C8G, C8orf89, CABS1, CADM2, CAMTA2, CAPN14, CCDC134, CCDC149, CCDC62, CCER1, CCL27, CCND1, CCNO, CDC37L1, CDCP1, CDKL3, CDRT4, CEBPD, CEP55, CEP83, CERCAM, CFAP157, CFAP65, CHAC2, CIART, CITED4, CKAP2, CLCN3, CLDN16, CLDN2, CLMN, CLN8, COL26A1, COMP, CPEB3, CPT1C, CRELD2, CRIP1, CRK, CRYZ, CSTPP1, CTAG1A, CTAG1B, CTNNA1, CXADR, CYP24A1, CYP2A13, DALRD3, DCAF8L2, DEFA1, DEFA1B, DEFA3, DEFB131A, DENND1B, DGCR6, DHRS13, DHX40, DLG3, DLK2, DMAC1, DMWD, DPYSL3, DUSP4, EDNRA, EEF1AKMT2, EFNA2, EGFR, ELMO1, ELMO3, EMC10, ENOX2, ENPP5, ENTPD2, ENTPD6, EPB41, EREG, ESYT3, EXO5, FAM131B, FAM133B, FAM13C, FAM209B, FAM20A, FAM25A, FBXO22, FBXO43, FCER2, FCGR2A, FCN1, FCN3, GAGE10, GDF6, GJB3, GLUD1, GLYCTK, GMEB2, GMFB, GNAL, GNLY, GOLGA6L9, GOSR1, GPATCH11, GPR152, GPR158, GPR31, GPRC5A, GYG2, H4C11, H4C12, HADHB, HAMP, HEMGN, HIC2, HLA-DMA, HM13, HMGA1, HOXC9, HRK, HSP90AB1, HSPB6, HTR3C, HTRA4, HVCN1, IDH1, IDH2, IFNA8, IFNGR1, IFNK, IFNL1, IL17RE, IL6, ILKAP, INCENP, INSL3, ISLR2, ISYNA1, ITPR1, JAKMIP1, JMJD7-PLA2G4B, KCNK10, KCNK13, KCNK7, KERA, KIAA2013, KLK1, KRABD1, KRT12, KRT19, KRT3, KRT37, KRT71, KRTAP4-8, L2HGDH, LACC1, LARP4B, LCP1, LDHA, LILRB5, LIN28A, LIPC, LPCAT2, LRRC28, LRRCC1, LSM14A, LYSET, LYZL1, MACIR, MAGEA8, MAGEB4, MAGEB5, MAGEC1, MAP3K19, MAPRE1, MBD3L2, MBD3L2B, MBD3L4, MBD3L5, MEDAG, METTL2B, MFAP3, MFAP3L, MIER3, MIIP, MINDY4, MPZL3, MRGPRE, MRGPRG, MRI1, MSANTD2, MT1M, MTERF2, MTMR3, MYNN, MYO3A, MYT1L, N4BP2, NCK1, NDUFAF4, NEU1, NFATC2IP, NFIC, NFKBID, NIBAN1, NIPAL1, NLK, NOS2, NPAS4, NPPC, NR2F6, NRG1, NSD1, NT5C3A, NTAN1, NUBPL, NUP35, OCIAD1, OR10G4, OR10P1, OR11G2, OR2K2, OR2T10, OR2W3, OR7A5, OR8H1, OSTC, P2RX2, PACSIN1, PACSIN3, PADI6, PARD6A, PCDHA8, PCDHB11, PCK2, PDE9A, PEBP4, PHF20, PHYHIPL, PIEZO2, PIGA, PIRT, PIWIL3, PKP4, PLA2G12B, PLA2G15, PLA2G4F, PLP2, POU2AF2, PPARG, PPIAP60, PPM1D, PPP1R12B, PPP1R17, PPP1R21, PPP1R3C, PPP2R2C, PPP2R5D, PRAMEF9, PRDM7, PRR23D1, PRR23D2, PRRC1, PRY, PRY2, PSMC3IP, PSME2, PTPRD, PTPRO, PYGO2, PYHIN1, RAB9A, RAD21L1, RALGDS, RARB, RB1, RESF1, RGL4, RIMKLB, RLF, RLIM, RNF10, RPL26L1, RSKR, RSPH10B, RUNX3, SAA2-SAA4, SALL4, SAMD14, SAPCD2, SCAF11, SCX, SDSL, SEMA6A, SETD5, SFXN3, SGMS1, SH2D2A, SH3PXD2A, SHANK3, SHB, SHCBP1L, SIGLEC12, SIX3, SLC10A1, SLC22A15, SLC22A8, SLC30A6, SLC38A12, SLC39A2, SLC4A1AP, SLC4A4, SLC5A6, SLC6A16, SLC75A1, SLCO3A1, SMARCE1, SMPX, SNRPE, SOCS1, SOWAHC, SP5, SPANXB1, SPRR2G, SPTSSB, SQSTM1, SREK1IP1, SRRM2, SRRM4, STIL, STK25, SYNM, TAS2R1, TBC1D13, TBC1D16, TBC1D20, TCHHL1, TCTN1, TENT2, TEPSIN, TFDP2, THSD1, TIAL1, TIMMDC1, TLN1, TLN2, TMCO2, TMEM178A, TMPRSS5, TMPRSS6, TMSB4X, TNC, TNFRSF19, TPSG1, TPST1, TRIM42, TRIM47, TRIM61, TSKS, TTC7A, TTLL4, TYROBP, UBB, UBE2E1, UBXN1, UGT8, ULK4, UMODL1, UPK2, UQCC5, UQCRH, USH1C, USP10, USP12, USP20, USP33, USP34, USP42, USP48, UVSSA, VPS13C, VPS39, WDR49, WDR93, WIF1, WSCD2, XPR1, YWHAZ, ZFP64, ZNF101, ZNF235, ZNF462, ZNF493, ZNF524, ZNF543, ZNF571, ZNF592, ZNF613, ZNF705B, ZNF737, ZNF891, ZNF98, ZP2, ZXDA
Column: 41408_2023_863_MOESM4_ESM.pdf-608-SLC26A6
Caption: genome-wide CRISPR-Cas9-mediated knockout screens in haploid and diploid KBM7 cells (Fig. 4c, Supplementary Table **3**)  Supplementary Table 3

Genes (149): AARSD1, ABI2, AMY2B, ARHGAP24, ARHGAP8, ARL17A, ARL17B, ARL3, BMP8A, BTBD8, C1QTNF9, C1QTNF9B, C4A, C4B, C8orf33, C8orf44-SGK3, CASD1, CLDN22, CLDN24, CMC1, CORO7, CTRB2, CXCL12, CXCL3, CXorf49, CXorf49B, CXorf51A, CXorf51B, CYP4V2, DCDC1, DMTN, DNAJC25, DPYS, DUS4L-BCAP29, DYDC2, FOLH1, GALNT4, GFI1B, GH1, GOLGA8A, GOLGA8B, GOLGA8H, GRAP, H2BC3, H4C14, H4C15, HNRNPCL3, HNRNPCL4, HSPA1A, HSPA1B, IFITM3, IFNA10, IFNA16, IFNA4, IFNL2, IFNL3, JMJD7, KCNC3, KIF27, KLHL23, KRT81, KRTAP10-6, KRTAP5-10, KRTAP5-8, KRTAP9-7, KRTAP9-8, LCE1A, LCE1C, LCE1E, LCE2C, LGALS7, LGALS7B, LNX1, LRATD1, MAGEA3, MFSD6L, MMADHC, MUC6, MZT2B, NDUFAF6, NME1, NPIPB8, NPIPB9, NPY4R, NPY4R2, NSMAF, NT5C1B, NT5C1B-RDH14, OR10A2, OR10G7, OR10G9, OR2A4, OR2A7, OR51A4, OR56A1, OR5H6, OR8B3, PDCD11, PHOSPHO2-KLHL23, PIP5KL1, POC1B-GALNT4, PPIAP40, PPP1R14C, PRAMEF10, PRAMEF33, PRB1, RAB34, RAB36, RABL2A, RFPL2, RFPL4A, RFPL4AL1, RIMS4, RRM2, RUMY2, RUMY3, RUMY4, SAA1, SCARA3, SCHIP1, SCNM1, SGK3, SIGLEC5, SIX4, SPANXD, SPATA31A6, SPRR2F, STIMATE-MUSTN1, STON1, SUOX, TMIGD3, TNFAIP8L2-SCNM1, TNFSF12, TNFSF12-TNFSF13, TPSAB1, TPSB2, TRIM49, TRIM49C, TUBA3D, UGT1A10, UQCRHL, WNT10B, XKR6, ZBTB46, ZNF440, ZNF565, ZNF680, ZNF729, ZNF730
Column: 41408_2023_863_MOESM4_ESM.pdf-610-TM4SF19-TCTEX1D2
Caption: genome-wide CRISPR-Cas9-mediated knockout screens in haploid and diploid KBM7 cells (Fig. 4c, Supplementary Table **3**)  Supplementary Table 3

Genes (399): ABCC2, ABHD11, ACSL4, ADAT2, AFG2B, AGAP9, AK2, AKAP17A, AKAP8L, AKR1C1, ALG13, ALYREF, ANAPC11, ANAPC13, ANK2, ANKRD20A1, ARFRP1, ARID1A, ARID5B, ARL4A, ATP5ME, ATP6V1B2, ATP6V1E2, AURKA, BACC1, BAP1, BRPF1, BTBD10, BUD13, BUD31, C2orf15, CCDC59, CCT6A, CDC40, CDC73, CEBPZ, CENATAC, CFAP96, CIAO1, CIAO3, CLPB, CLPP, CMTR1, CNOT1, CNOT7, COA5, COASY, COG4, COG8, COQ2, COX11, CRNKL1, CT45A1, CYC1, DAPK2, DCTN1, DDX18, DDX28, DDX56, DEFB105A, DEFB105B, DEMA1, DFFB, DGCR8, DHPS, DHX15, DHX33, DHX9, DIMT1, DNA2, DNAJC15, DNTTIP2, DOLK, DPAGT1, DPH3, DPH6, DTYMK, DUOXA2, DUX4, E4F1, EARS2, ECD, ECT2, EEF1A1, EEF1B2, EIF2B4, EIF2S2, EIF2S3, EIF3D, ELOVL1, EMC6, EMC7, EML6, ERG, EWSR1, EXOSC2, EXOSC5, FATE1, FBXO46, FDX2, FLVCR1, FOXD4L3, FOXD4L4, FOXD4L5, FOXD4L6, GADD45GIP1, GAGE1, GAGE10, GAGE12B, GAGE12C, GAGE12D, GAGE12E, GAGE12F, GAGE12G, GAGE13, GAGE2A, GEMIN5, GFI1, GIPC1, GOLGA6A, GOLGA6D, GOLGA6L1, GPI, GPR143, GPR149, GPX4, GRB2, GRPEL1, GSPT1, GTPBP6, H2BC11, H3-7, HARS1, HAUS3, HAUS5, HEMK2, HINFP, HLX, HNRNPCL2, HSD17B10, HSD17B12, HSPA9, HYPK, ICE1, ILRUN, IMPG2, KAT8, KDM4A, KIAA0753, KIAA1328, KLHL32, KMT2D, KRT71, KTI12, LAMTOR2, LCNL1, LRPAP1, LSM5, LUC7L3, MAPK11, MARS1, MAT2A, MATCAP1, MBD3L3, MCAT, MCM3, MED11, MED14, MEPCE, METAP1, METTL3, MICOS10, MICOS13, MIS18A, MMS19, MRPL12, MRPL28, MRPL3, MRPL33, MRPL39, MRPL4, MRPL53, MRPS14, MRPS18C, MRPS22, MSN, MTCH2, MTHFD1, MTOR, MYB, MYBBP1A, NAA30, NAMPT, NBEAL1, NBPF19, NCAM1, NCAPG, NCOR2, NDC80, NDUFAB1, NDUFS2, NEDD1, NELFB, NFS1, NFYC, NLE1, NOB1, NOM1, NOP53, NPIPB12, NPIPB13, NPIPB3, NPIPB4, NPIPB5, NSF, NSL1, NUCLEOLIN, NUDCD3, NUDT19, NUDT21, NUDT6, NUTF2, NXF1, OR4F17, OR5D14, ORC3, OTUD7B, OXLD1, PCDHGA12, PCNA, PDCD2, PELP1, PEX12, PEX5, PIH1D1, PKP3, PLEKHG5, PLK1, PLK4, PLRG1, PMPCA, PMVK, PNKP, POLR1D, POLR1F, POLR1G, POLR1H, POLR2A, POLR2D, POP5, POP7, PPAN-P2RY11, PPAT, PPIAL4A, PPIAL4D, PPIAL4E, PPIAL4F, PPIAL4G, PPIAL4H, PPIAP60, PPIH, PPME1, PPP1R10, PPP1R7, PPP1R8, PPP4C, PPP6C, PPRC1, PRAMEF25, PRAMEF26, PRAMEF6, PRAMEF9, PRDX2, PRMT5, PRORP, PRPF38A, PRSS50, PSMB5, PSMD4, PSMD6, PWP2, RABL2B, RACK1, RAD1, RAD51C, RAF1, RBM39, RBMX, RCC1, RCC1L, RFK, RHBDF1, RNMT, RNPC3, ROMO1, RPA3, RPE, RPL10, RPL14, RPL18A, RPL27A, RPL30, RPL37A, RPL4, RPLP2, RPP40, RPS10-NUDT3, RPS11, RPS13, RPS15, RPS23, RPS27A, RPS29, RPS3, RPS5, RPSA, RPSA2, RTCB, RTEL1, RUMY1, RUMY2, SAFB2, SARS1, SARS2, SCO1, SEC16A, SETD1A, SF3B3, SIX4, SLC35B1, SLC39A8, SMARCB1, SMC2, SMG5, SNIP1, SOD2, SON, SPATA2L, SPC24, SPDYE5, SPI1, SPTBN4, SRCAP, SRP54, SRRD, SRSF2, SS18L2, STRAP, SUPT5H, SUPT6H, SYMPK, TAF6, TBC1D31, TBCC, TCF3, TECR, TERF2, TERT, TFRC, TIMELESS, TIMM10, TKT, TNPO3, TREM2, TRIM44, TSC22D2, TSHB, TSLIG1, TTC14, TTK, TUBA1C, TUBGCP4, TUFM, TXNL4B, UBA52, UBAP2, UBL5, UPF1, UQCRC1, URB1, USP17L7, UTP15, UTP20, VMA12, VSNL1, WDR74, WDR83, WNK1, XRN2, YBX1, YRDC, ZC3H18, ZFYVE9, ZMYM2, ZNF154, ZNF273, ZNF420, ZNF541, ZNF98
Column: 41408_2023_863_MOESM4_ESM.pdf-612-MBD3L2B
Caption: genome-wide CRISPR-Cas9-mediated knockout screens in haploid and diploid KBM7 cells (Fig. 4c, Supplementary Table **3**)  Supplementary Table 3

Genes (407): AARS2, ABCB7, ABI2, ABL1, ABRA, ACAD10, ADAM10, ADGRA2, ADSL, AFG3L2, AFTPH, AGPAT3, AKIP1, ALG14, ALG2, ANAPC1, ANAPC15, ANHX, ARF1, ARHGAP1, ARL4AP5, ARPC4, ATF7-NPFF, ATP2A2, ATP5MF-PTCD1, ATP5PD, ATP6V0D1, AURKAIP1, BANF1, BCS1L, BOLA2B, BORCS8, BRD1, C19orf12, C7orf25, C8orf48, CAD, CAMTA1, CCAR1, CCDC174, CCNA2, CCT3, CDK12, CENPX, CEP85, CFAP45, CFAP46, CFDP1, CFLAR, CHERP, CHKA, CHKB, CHMP3, CHMP4B, CHMP6, CLPSL1, COPB2, COPS7B, COQ8A, CREB3, CST7, CTC1, CTR9, CTU1, CTU2, CYCS, DAD1, DARS1, DCAF1, DDT, DDTL, DDX21, DDX39B, DDX52, DDX54, DERL1, DMAP1, DMXL1, DNAJB1, DNAJC2, DNM1L, DNMT1, DPEP1, DPH1, DRAP1, DSG3, EHD2, EIF1AX, EIF2B3, EIF2B5, ELP4, ELP5, EXOC2, F11R, FAHD2A, FAM217A, FAM219B, FDCSP, FDPS, FDX1, FEN1, FGF9, FHAD1, FKBP2, FLT3LG, FMC1-LUC7L2, FOXD4L1, FOXP1, FPGS, FRG2, GABRA2, GAGE12J, GBF1, GCLM, GFPT1, GLIS2, GNA12, GOLGA6C, GOLGA8T, GPCPD1, GPHB5, GPRIN3, GPT, GTF2H3, H2AC18, H2AC19, H2AJ, H2BC15, H3C13, HDAC10, HDAC3, HINT2, HMBS, HNRNPA0, HOOK1, HOXA10, HSPA14, HUS1, IDUA, IFI30, IFITM3, IFNAR1, IFNL1, IFT70A, IGBP1, INTS5, ISY1, ISY1-RAB43, KANSL1, KANSL2, KBTBD13, KDELR2, KIF18A, KPNA6, KRTAP19-1, KRTAP19-5, KRTAP4-5, KRTAP9-6, LAGE3, LARS1, LARS2, LCN6, LIMD1, LIN52, LIN9, LIPT1, LOC102724159, LONP1, LRPPRC, LRR1, LRRC37A3, LRRC71, LSM4, LSM7, LYPLA2, MAN2A2, MAP3K7, MASTL, MATN4, MCHR1, MCL1, MCM6, MDM4, MED8, MED9, METTL23, MFAP4, MFSD11, MFSD12, MLKL, MPG, MRPL17, MRPL34, MRPL36, MRPL49, MRPS23, MRPS30, MSL2, MSL3, MTF1, MTFMT, MTIF2, MTRR, MTX1, MYO1C, NAA10, NAA38, NADK, NAPG, NDUFAF6, NF2, NHLRC2, NIFK, NIP7, NOP16, NOP9, NPAS3, NPTX2, NSMCE3, NUFIP1, NUP155, NUTM2A, OGT, OR13C3, OR51E2, OR6C2, OS9, PAGR1, PAK1IP1, PAXBP1, PCDH10, PEBP1, PEX14, PEX3, PFDN6, PGLYRP1, PGM3, PIERCE1, PKDCC, PLAT, PMS1, POLD1, POLG2, POLR1A, POLR2J2, POLR2K, POLR3A, POLR3E, POLR3GL, POT1, POU2F1, PPP2R1A, PRAMEF11, PRAMEF15, PRAMEF4, PRDM7, PRELID3B, PRPF19, PSMA5, PSMA6, PSMB7, PSMC4, PSMC5, PSMC6, PSMD11, PSMD2, PSMD7, PTCD1, PTK6, QARS1, QPCTL, RAB3GAP1, RABL2A, RACGAP1, RAD50, RBBP4, RBM19, RBM7, RFC5, RNASEH2A, RNASEH2B, RNF225, RPAP1, RPF2, RPL35, RPLP1, RPP30, RPS19BP1, RPS7, RREB1, RSL1D1, SAG, SCGB1C1, SDF2, SDHA, SDHB, SEC14L1, SEC31A, SEL1L, SEM1, SEPSECS, SF1, SF3A1, SHMT2, SLC26A8, SLC35E1, SLC38A5, SMC4, SMG8, SMIM13, SNRNP200, SNRPC, SNRPD3, SNW1, SOX11, SPATA31E1, SPDYE1, SPDYE18, SPTLC1, SRMS, SRPRA, SRRM2, SRRT, SRSF11, SRY, SSX5, STAT5B, SULT1A4, SUMO2, SUPT4H1, TAF1, TARDBP, TBX5, TCP1, TEP1, TEX10, TFIP11, THOC2, THUMPD1, TIMM44, TIMM8B, TMCC1, TMEM147, TMEM41A, TMIE, TNPO1, TOMM5, TOP1, TOP2A, TPI1, TPPP, TRAIP, TRAPPC13, TRAPPC2L, TRIM28, TRIM59, TRMT61A, TSNAX, TSR2, TTC27, TUBA1B, TUBGCP2, TUBGCP3, UAP1L1, UBE3D, UBQLN1, UGP2, ULK3, UPF2, UPK1B, UTP18, VMA22, VPS16, VPS35L, VPS9D1, WASHC2C, WDR24, WDR3, WDR43, WDR5B, WDR70, WEE1, WHAMM, XCR1, XRCC3, YARS1, YKT6, YTHDC1, ZBTB17, ZBTB35, ZCCHC9, ZDHHC3, ZFP36L2, ZNF205, ZNF341, ZNF407, ZNF543, ZNF557, ZNF565, ZNF581, ZNF626, ZNF714, ZNF831, ZNF90, ZNF93, ZNHIT1, ZWINT
Column: 41408_2023_863_MOESM4_ESM.pdf-613-MYO15A
Caption: genome-wide CRISPR-Cas9-mediated knockout screens in haploid and diploid KBM7 cells (Fig. 4c, Supplementary Table **3**)  Supplementary Table 3

Paper: PMC10247733 (part 5 of 15)
